Source: Rummagene, which extracts columns of genes from supplementary tables. Genes are given as human symbols even where the study used another organism, and not in the table's order.

Genes (6): ANAPC4, VCL, USP12, TRIM13, BAG6, COPS6
Column: 41598_2024_78453_MOESM2_ESM.pdf-0-Name

Paper: PMC11538371
